Source: Rummagene, which extracts columns of genes from supplementary tables. Genes are given as human symbols even where the study used another organism, and not in the table's order.

Genes (5): AOX1 PIPOX APTX ABCB6 SMN1
Column: biosensors-12-00821.nxml--Algorithm; biosensors-12-00821.nxml--Unnamed_0
Caption: are discussed and analyzed. The comparison results are given in Table 2, Table 3, **Table 4**  Average percentage of feature reduction (%) of applied MH optimizersABCAOAOAGAGWOMPAPSOSMAWOA

Paper: PMC9599938
